Gene lists read by software from the paper's tables and supplementary files (Rummagene). Names were converted to human gene symbols, whatever the organism studied; row order is not kept.

Genes (22): ACTB, ADIPOQ, ALB, APOE, BGLAP, C3, C7, C9, CLU, F2, FGA, FN1, GC, IGF2, KNG1, MAPK13, NCDN, OMD, OSTF1, RIOX1, SERPINF2, SPP1
Column: main.nxml--Gene_name
Caption: with their corresponding roles, collected from literature, DAVID and STRING databases, are displayed in **Table 3**  Bone regeneration-related proteins adsorbed on C7d and F7d specimens where the ones in ‘bold’ showed higher quantities for fine, ‘cursive’ for coarse specimens, and ‘regular’ equal for both. Statistical differences are marked with “∗”. Biological functions as given by DAVID bioinformatics database (www.david.ncifcrf.gov), STRING database (https://string-db.org/), and/or literature reviewALB∗AHSG∗GC∗C3∗C7C9F2ACTB∗SERPINF2∗KNG1APOE∗FGA∗CLURIOX1ADIPOQIGF2SPP2∗SPP1FN1MAPK13OSTF1OMDMGP∗NCDNBGLAP

Paper: PMC8487082
